Paper: PMC7049721
Source: Rummagene, which extracts columns of genes from supplementary tables. Genes are given as human symbols even where the study used another organism, and not in the table's order.

Column: gkz1234.nxml--Dataset
Caption: The results, presented in Table **1**  Comparison of sensitivity and specificity between the Allen et al. criteria and the PAREameters inferred criteria on the A. thaliana datasetsD1AD1BD1CD2AD2BD2CD3AD3BD3CD3D
Genes (7): ITPRIP, ITPRIPL1, ITPRIPL2, MB21D2, MIEF1, MIEF2, TMEM102
